Gene lists read by software from the paper's tables and supplementary files (Rummagene). Names were converted to human gene symbols, whatever the organism studied; row order is not kept.

Genes (20): ARL5A, BTNL9, ACER1, ACAT1, ANGPTL5, BKGD, CCNI2, BNIP1, ANKRD24, CARF, BCL9L, BUB1, ANKRD44, BCL10, CFAP210, CATSPER4, AMOTL1, CFAP68, AK3, ACTR3
Column: DataSheet_1.docx-0-Differential_Genes
Caption: calculated; a total of 140 common genes for three omics were screened (listed in **Table S1**)  Click here for additional data file

Genes (20): CD3E, DPP10, CHST9, DSC1, DBN1, CNDP1, DSEL, EPHB2, DOCK8, CXCR4, CHMP5, CD226, EQTN, EPB41, DOK3, DHRS9, ENOSF1, DPAGT1, EVI5, CER1
Column: DataSheet_1.docx-0-Differential_Genes_1
Caption: calculated; a total of 140 common genes for three omics were screened (listed in **Table S1**)  Click here for additional data file

Genes (20): GALNT13, GREB1L, KHSRP, JAK2, KCNIP1, HTR3A, GFI1, HSPA6, ISL1, EYA3, KCNV2, IFNA2, HMMR, KMT2A, HK3, GLB1L3, KCTD1, IL33, IGSF8, FSIP2
Column: DataSheet_1.docx-0-Differential_Genes_2
Caption: calculated; a total of 140 common genes for three omics were screened (listed in **Table S1**)  Click here for additional data file

Genes (20): MGAT4B, MAP3K2, MIB1, MAT2B, PADI4, NME7, MBP, MYOM1, MAML2, NLRX1, PDC, NFATC1, NMI, NRBP1, MGAT4A, N4BP3, NDC80, OLA1, MMP3, MCTP1
Column: DataSheet_1.docx-0-Differential_Genes_3
Caption: calculated; a total of 140 common genes for three omics were screened (listed in **Table S1**)  Click here for additional data file

Genes (20): PPP1R1C, R3HDM1, RND3, PDCD1LG2, PLEKHB2, RAB3GAP1, PSMG2, RLN1, PTPRS, PMPCA, PNCK, PGAP1, PRSS3, PFDN2, PINK1, RABL2A, PROC, PRAMEF1, PTTG1, PHAX
Column: DataSheet_1.docx-0-Differential_Genes_4
Caption: calculated; a total of 140 common genes for three omics were screened (listed in **Table S1**)  Click here for additional data file

Genes (20): SS18, SLC30A3, RPL31, RPS25, RNF133, RNF208, TMEFF2, SCN3B, TMEM163, SHD, SOX30, SNCAIP, SLCO6A1, SMAD7, SCN7A, SYTL1, SKA1, SPDL1, SPIRE1, TAF12
Column: DataSheet_1.docx-0-Differential_Genes_5
Caption: calculated; a total of 140 common genes for three omics were screened (listed in **Table S1**)  Click here for additional data file

Genes (20): UNC50, ZC3H6, ZCCHC9, ZNF727, TNFSF14, ZBTB37, UBXN11, TRAF2, ZNF273, ZNF354B, YES1, TNFSF9, TRIM52, ZNF519, UBE2E3, TSPAN17, TRIM63, WDTC1, USP28, TSGA10
Column: DataSheet_1.docx-0-Differential_Genes_6
Caption: calculated; a total of 140 common genes for three omics were screened (listed in **Table S1**)  Click here for additional data file

Genes (15): ZNF273, SPDL1, CFAP68, TSPAN17, IL33, ZBTB37, TMEM163, OLA1, ZNF727, USP28, TRAF2, TRIM52, RPL31, ZNF519, TSGA10
Column: DataSheet_1.docx-3-ID
Caption: calculated; a total of 140 common genes for three omics were screened (listed in **Table S1**)  Click here for additional data file

Paper: PMC9232398
